Paper: PMC12479997
Gene lists read by software from the paper's tables and supplementary files (Rummagene). Names were converted to human gene symbols, whatever the organism studied; row order is not kept.

Column: 41525_2025_Article_525.nxml-Table_2-Gene
Genes (14): TFAP2A, TBX5, SMAD4, IRF6, SATB2, ZEB2, ADNP, KMT2A, GATA4, TCF12, CTCF, NR2F2, TP63, GATA6

Column: 41525_2025_Article_525.nxml-Table_3-Gene
Genes (12): TBX18, MYRF, PBX1, FOXP2, FOXC1, KMT2A, MAF, SOX5, SATB1, TBX1, SIX3, TP63

Column: 41525_2025_525_MOESM2_ESM.xlsx-Supplementary_Data_2-Supplementary_Data_2_List_of_225_Human_CHD_genes
Genes (225): OFD1, RBFOX2, WDR35, GLI3, GPC3, PKD2, COL2A1, GPC6, DNAAF2, BBS12, MEGF8, ACTB, NODAL, SOX2, PQBP1, CDKN1C, SOX9, KMT2D, CITED2, HRAS, UBR1, CCDC39, CREBBP, NKX2-5, CPLANE1, DNAL1, LBR, RAI1, MID1, TGFBR1, RAD21, DDX11, ADAMTS10, SMARCE1, RPL35A, DYNC2I1, COL3A1, ROR2, TWIST1, NR2F2, DNAH5, NF1, DNAAF3, JAG1, SF3B4, PHGDH, RPS10, B3GALT6, FGFR1, MYH6, ESCO2, EOGT, LTBP4, PLOD1, BBS5, FLT4, NSDHL, COL1A2, COL5A1, SMARCA4, KRAS, RBM10, MED13L, WDR19, EFTUD2, SMAD2, PKD1, IFT122, TBX3, RSPH9, FOXF1, ATIC, HCCS, RSPH4A, GATA4, FKTN, COL5A2, NME8, MKS1, GATA6, SALL1, TAB2, STRA6, MAP2K2, KAT6B, ELN, CFC1, KDR, RPS26, TSC1, RPL11, CEP57, ARL13B, FIG4, ZFPM2, SMARCB1, TBX20, ARL6, MAP2K1, PEX1, DNAH11, FBN1, ZEB2, FGF8, CBL, ECE1, RPS19, SMS, TCOF1, TSC2, DNAI2, ABCC9, IFT80, ARID1A, RPS24, PTPN11, TLL1, TBX1, SMC3, NSD1, BBS2, TFAP2B, FLNA, SOS1, SH3PXD2B, FLT1, NOTCH2, EVC2, ODAD1, CRELD1, NOTCH1, TRIM32, PITX2, ANKRD11, SKI, GJA1, LRP2, FBN2, ARID1B, CHST3, RAF1, DGCR2, ASXL1, CD96, IFT140, GDF1, NPHP4, NKX2-6, DNAAF1, SMAD4, RAB23, TTC8, BBS1, NFATC1, EP300, ADNP, RPL5, ODAD3, DLL4, STAMBP, KMT2A, TBX5, CHD4, SEMA3E, DNAAF19, KAT6A, GATA5, NEK8, SMAD3, TGFBR2, HOXA1, DNAAF4, INVS, HAND1, NPHP3, DNAI1, COX7B, RPS7, COL1A1, PEX13, ACVR2B, RIT1, SMAD6, PTEN, BCOR, MGP, SHOC2, LEFTY2, IRX5, EHMT1, BBS7, ZIC3, SHH, FOXC1, BBS9, NRAS, SETBP1, BRAF, CHD7, CACNA1C, ABCD3, CEP41, BBS4, DOCK6, ODAD2, CCDC40, ARHGAP31, KANSL1, NIPBL, DHCR7, FOXC2, EVC, MKKS, TTC21B, RPS17, BBS10, KIF7, NEK1, CDK13, CEP290, DYNC2H1, RBM8A, RPGRIP1L, FTO, MED12

Column: 41525_2025_525_MOESM2_ESM.xlsx-Supplementary_Data_5-Supplementary_Data_5_List_of_148_Human_OFC_genes
Genes (148): SPECC1L, CPLANE1, KMT2D, TFAP2A, BPNT2, OFD1, CHST14, TCOF1, EPG5, EFNB1, KIFBP, HDAC8, COL11A1, COL11A2, DVL1, NECTIN1, EOGT, TMCO1, FGFR2, NEDD4L, PORCN, TRAPPC9, MAP3K7, FAM20C, MED25, SATB2, TGFB3, EIF2S3, FOXC2, KAT6A, IFT140, MKS1, TP63, PIEZO2, CDKN1C, RPL5, TXNL4A, MBTPS2, NOTCH1, C2CD3, DHODH, GDF11, IFT172, POLR1B, SALL4, SON, SLC26A2, HYLS1, DLL4, SHH, EFTUD2, KIAA0586, SF3B4, IRF6, PHF8, ESCO2, COLEC10, MED12, TCTN3, NIPBL, EYA1, XYLT1, DVL3, TELO2, CHRNG, AMER1, ARHGAP31, CTCF, GLI3, STAMBP, B3GLCT, EDNRA, TBX22, ZEB2, KDM6A, RPS26, SMAD4, ACTB, CILK1, CDH1, COL2A1, SIX1, ANKRD11, MEIS2, COLEC11, ZSWIM6, SF3B2, EBP, USP9X, NEK1, MSX1, PTCH1, TGDS, TGFBR1, FLNB, SIX3, ROR2, TGFBR2, PLCB4, KIF7, ARHGAP29, FLNA, PIGV, CC2D2A, MID1, SMC1A, SMS, GJA1, FRAS1, DOCK6, POLR1C, ZIC2, GRHL3, KCNJ2, HYAL2, FGFR1, IFT80, ZIC3, MAPRE2, CHD7, BMP2, SMC3, TUBB, ASXL1, POLR1D, DYNC2H1, RBM10, SMAD3, BCOR, SKI, PIGN, EIF4A3, SIX5, GPC3, MYMK, FGD1, DHCR7, COL9A1, MASP1, WNT5A, TRIM37, ACTG1, SCARF2, SNRPB, DYNC2LI1, CTNND1, PAX3, SOX9

Column: 41525_2025_525_MOESM2_ESM.xlsx-Supplementary_Data_6-Unnamed_4
Genes (93): POGZ, TTC21B, MAP3K7, ARID1A, MED13L, BBS12, ROCK2, PEX1, GATA6, TFAP2B, KMT2D, TAB2, PRKD1, JAG1, OSBP, KPNA1, SMC3, FBN2, HNRNPU, CACNA1C, DYRK1A, KLF2, PACS1, SMAD4, BCOR, SOS1, TBX5, TCF12, SETD5, BBS2, CEP290, NOTCH2, DSCAML1, CHD4, CTNNA1, BRF1, FGFR2, MYH6, ACTB, FIG4, KAT6A, U2SURP, DGCR2, CHD7, NEK1, NR2F2, GJA1, BRAF, ATIC, RIT1, WAC, NSD1, FOXC1, TAOK1, EXT2, RYR3, OFD1, ANKRD11, CTCF, TSC1, PTPN11, SETBP1, COPB2, RAF1, ECE1, NRAS, NOTCH1, RBFOX2, NF1, AGO3, EEF2, EHMT1, ACTC1, LRP2, DLL4, ZDHHC18, TBX1, PQBP1, SMAD2, EP300, PLXNC1, ZEB2, IFT140, BRD4, CDK13, FBN1, TGFBR2, PPP1CB, FLT4, ARID1B, ABCD3, FOXP1, NPHP3

Column: 41525_2025_525_MOESM2_ESM.xlsx-Supplementary_Data_7-Unnamed_4
Genes (44): SIX3, CDKN1C, COL2A1, MED13L, GAD1, IFT88, MINK1, NEDD4L, STAG2, EFTUD2, DNAH5, FREM2, GRHL3, HDAC2, SOX5, PTPRS, SMC1A, SPECC1L, TFAP2A, SHH, TP63, ANKRD11, TGFBR1, SATB2, SF3B3, IFT140, CTCF, BRF1, IRF6, ABCA1, FLNB, SNTG1, FGFR2, TGIF1, FGFR1, SRCAP, FGFR3, PDGFRA, FBXO11, COLEC10, LOXL3, MACF1, CTNND1, CDH1

Column: 41525_2025_525_MOESM2_ESM.xlsx-Supplementary_Data_9-Unnamed_1
Genes (59): GFI1B, ZNF502, GATA3, TBX5, FOXP1, TBX18, PBX1, SNAI3, MAF, SP3, NR6A1, PAX4, GATA6, KMT2A, ZNF397, NKX6-2, TFEB, SIX3, FOXP2, SOX5, ZFP69, ZNF607, MYCL, TFAP2A, ZNF274, SATB2, ZNF782, TP63, PAX8, MYRF, IRF6, L3MBTL4, SP110, ZNF587, ZNF175, SMAD5, ZNF730, NR2F2, EGR1, TCF12, ZNF32, ERF, KLF2, ZNF425, ZNF850, ARID3B, ZNF814, ZNF528, TBX1, ZNF77, FLYWCH1, ZNF213, NR1D2, SATB1, TP73, FOXC1, IRF5, PPARA, HNF4A
